Paper: PMC13780993
Source: Rummagene, which extracts columns of genes from supplementary tables. Genes are given as human symbols even where the study used another organism, and not in the table's order.

Column: JMS-61-e70126-s001.xlsx-Table_S1-Protein
Genes (14): TUBA1A TUBA1B TUBA1C TUBA4A TUBA8 TUBAL3 TUBB TUBB1 TUBB2A TUBB2B TUBB3 TUBB4A TUBB4B TUBB6

Column: JMS-61-e70126-s001.xlsx-Table_S2_-_WT-Protein
Genes (10): TUBA1A TUBA4A TUBAL3 TUBB TUBB1 TUBB2A TUBB2B TUBB3 TUBB4A TUBB4B

Column: JMS-61-e70126-s001.xlsx-Table_S3_-_Ttll1-KO-Protein
Genes (8): TUBA1A TUBA4A TUBAL3 TUBB TUBB2A TUBB2B TUBB3 TUBB4A

Column: JMS-61-e70126-s001.xlsx-Table_S4_-_Ttll7-KO-Protein; JMS-61-e70126-s001.xlsx-Table_S5_-_Ttll17-dKO-Protein
Genes (10): TUBA1A TUBA4A TUBA8 TUBAL3 TUBB TUBB2A TUBB2B TUBB3 TUBB4A TUBB4B
